Paper: PMC8266365 (part 1 of 3)
Source: Rummagene, which extracts columns of genes from supplementary tables. Genes are given as human symbols even where the study used another organism, and not in the table's order.

Column: aging-13-203194-s005.xls-BOCA_Brain-Gene_Symbol
Caption: and furthermore that both sets differed significantly from those regions not defined as developmentally-altered (**Supplementary Table 3**)
Genes (306): TJP2 CELF2 CYBRD1 IGFBP7 ETV1 ZNF532 GLI2 PIK3C2G TMEM131L PCSK6 CHODL SASH1 COL9A1 DAPP1 SATB2 LPAR6 ZNF704 WWOX HHIP LIFR ATP1A1 TYRP1 ERI3 FNDC7 LYPD1 FAM170A ANKS1B CDH11 TAFA1 NPAS3 ROBO2 GPR34 SND1 DMD PAM GBA3 FHIT SH2D1A TBC1D16 SF3A3 COL6A3 FBXL4 EPHA6 DGKB FAT3 MGAT5B DCSTAMP VGLL3 COL8A1 NEIL3 TMEM170B CDH2 GALNT17 ACTRT2 CYP7B1 CAMK2D TPH2 BBX CPLX2 ZNF536 THSD7A DLC1 KIAA0040 C11orf87 GRIK2 MEF2C KYNU COX6C THSD7B NFIB VEPH1 NAV3 CASK DMAC1 IGF1 RFC3 AAGAB LMO1 METTL8 TRPS1 SPRY3 NRXN3 SLC6A9 GJA1 RNF145 ATP5MC3 BCL11B IFT81 PKN2 CDH8 HS3ST5 SEL1L3 OPCML GPC4 FMOD EYA1 NXPE2 ADCYAP1 BEND5 PDCD6IP MINAR2 WSCD1 SCG3 KCNC1 CDS2 TWIST1 ARHGEF16 BNC2 VGLL4 SYTL4 NDST4 IL20RB CTBP2 NAALADL2 PRRX1 TMEM200C ADRA1A COL11A1 MAF NTM GABRG2 BEND4 PID1 NNMT PTPRD NMUR2 HTR1F TBC1D9 SGCZ MANSC1 PEX2 DLG2 LDLRAD3 GBX2 TYR SHOX2 RPA3 FGF13 TMCO5A GPATCH2 PACRG TMPRSS15 TCP11 HIBADH SORCS1 ARSI ZNF407 DCHS2 VPS50 C18orf21 EPHA4 PIK3C3 RBFOX1 ICE1 MAD1L1 NEO1 SUSD6 HGD FIGN LOXHD1 NAT2 CSNK1G3 TXK DACH1 SIN3A IGFBP2 CCT8 PPP2R2B BACH2 C8orf88 RFXAP FSCB TSPAN11 EGLN3 ADCYAP1R1 HROB SLC9A9 TFAP2D TACC2 ANAPC10 ANXA2 NMNAT3 BTBD9 NCAM1 FCRL3 CDC50B EBF1 CDH13 TMC3 NOVA1 PAPPA2 DERA FZD1 BMP2 TFAP2B ADGRL2 GMDS MPP7 MARCHF3 ZNF717 TSPAN5 ATXN7 CD47 MAP3K7 MZT1 ZMAT4 SCML4 SMIM21 CDH12 PNOC TSHZ2 TFCP2L1 ARL6 FAM241A SPON1 CLCN2 SLC16A7 HAS2 KHDRBS3 ASXL3 GNAQ FOXP2 LAMP5 LTN1 SPRY1 SNTG1 SESN3 DNAJC3 SLITRK1 SLC14A2 ARL13B SPANXN1 PROX1 PLCL2 ERC1 RUNX1T1 METTL4 PREP DCTD MGAT5 SS18 ACTR3 SLC26A7 FOXP1 TLE4 ARHGAP42 PDGFC HDAC9 PSD3 OLFM3 IRX1 IQGAP1 ACO1 RBMS3 C4orf33 GMPR THSD4 GRIN2B C1QL3 KLF7 ETS1 NXPH1 B3GALT1 ARX RCN1 CNTN4 DGKG COL4A1 FBXO33 CCDC196 MMP16 ADARB2 HACE1 PPARGC1A RGL1 PRDM9 KLHL14 EPHA7 SMG6 SMAD1 STOX2 LRIG3 DNAH5 MACIR CHRM5 SMARCA2 KCNQ5 PSAT1 ZNF521 TGFB3 TCF7L2 MACROD2 KLHL7 PPP2R2A ACOXL IZUMO3 TCF20 VSIG2 HMGCLL1 CADM2 LDB2 MEIS2 CDH10 MON1B SYT16 ZBTB16

Column: aging-13-203194-s005.xls-YOUNG-BIASED-Gene_Symbol
Caption: and furthermore that both sets differed significantly from those regions not defined as developmentally-altered (**Supplementary Table 3**)
Genes (63): DNAH5 SMAD1 SLC26A7 SGCZ RPA3 NEIL3 CASZ1 WDR11 ICA1 DUSP6 PEX14 DGKG C4orf33 CADM2 FGFR2 NR2F2 WWOX VPS50 MACIR ERC1 ADGRL2 TBC1D16 SASH1 EVX2 MN1 GPI BEND4 ANGPT1 RNF145 ME3 SPATS2L NNMT CDH8 TRIM29 LMO1 PTER ZNF532 PLCL2 TBX5 TACC2 TMEM114 MANSC1 DCTD PKNOX2 EBF3 GAD1 CNTN4 GRIN2B GNA14 STX8 FBXO33 ATP11B NFASC MAGEF1 SLIT2 FBXL4 SIAE ADCYAP1R1 DLC1 PID1 TMEM170B SUSD6 RBPJ

Column: aging-13-203194-s005.xls-OLD-BIASED-Gene_Symbol
Caption: and furthermore that both sets differed significantly from those regions not defined as developmentally-altered (**Supplementary Table 3**)
Genes (12): PHAX AGMO PLA2G6 MEF2C ERI3 THSD7A NPIPA7 OTP DLG2 PSAT1 HNRNPD AMZ2

Column: aging-13-203194-s005.xls-FETAL-BIASED-Gene_Symbol
Caption: and furthermore that both sets differed significantly from those regions not defined as developmentally-altered (**Supplementary Table 3**)
Genes (225): TMEM170B CNTN6 DUSP16 STX8 FBXL4 MYL10 ERC1 NPAS3 OSR1 VSTM2L ATP11B EPHA7 EBF3 DOCK8 CA8 DCTD CASZ1 TLE4 RBPJ PAM DUSP6 VRK2 CTNNA2 TBC1D16 SRRM4 RYR2 RNF145 PTPRD GAS7 FGF1 PTER GBX2 MACIR TSHZ2 SESN3 NNMT NR2F2 HAS2 NEIL3 RUNX1 GPR45 SPATS2L DCDC1 PEX14 GALNT14 GAD1 GPI FOXC1 PCDH8 DPH6 GNA14 FGFR2 DLC1 DMD INSYN2A NRSN1 ADCYAP1R1 EVX2 SLIT2 ROR1 CLRN1 IGFBP7 CHRNB4 MEF2C SMARCA2 SIAE CLIC5 WWOX SMYD3 SORCS1 CASK RORA CADM2 TRAPPC10 HROB MAGEF1 NUDT7 FIGN TBC1D9 SUSD6 MRRF WSCD1 TFAP2B FMOD BBX TMCO5A MDFIC2 C7orf33 SLC16A7 EXOC2 TMEM114 SGCZ ANXA2 CHRM5 ZNF532 GLCE DNAH5 CNTN4 KLHL7 PLCL2 C8orf88 ICA1 HGD ZBTB20 RBM19 MANSC1 ADGRL4 CPLX2 GALNT17 LMO1 GDF10 TANGO6 PID1 LOXHD1 PDZRN4 GOT2 KIF4B MN1 ADGRL2 ZFHX3 TMEM131L TENM4 TENM3 SLC26A7 CDH11 SASH1 GRIK2 PKNOX2 NFASC IFT81 SLC66A1 ATP1A1 TBX5 BEND4 PPP2R2B XYLT1 TCIM RNF220 TAFA1 NPVF TGFB3 THSD7A DISP1 THSD4 FSHR HIVEP2 ETS1 NKAIN2 SPRY3 ZBTB16 MPP7 LYVE1 FHOD3 INTS10 ATXN7 CDH13 GRIN2B SYNE2 SMAD1 NMNAT3 FGF13 NXPH1 AMZ2 KIAA0040 PDCD6IP TBX15 STOX2 PDGFRL ZMAT3 ID4 RPA3 SMG6 IQGAP1 VPS53 TACC2 ASIC2 GCFC2 RBMS3 PARD3B PREP PROX1 CDH8 CDIN1 FBXO33 LYPD1 DGKG WDR11 LDB2 ATP6V0A1 COL4A1 PRDM8 HNF4G TM4SF1 SYTL4 TFAP2D ADGRF5 TMEM135 HMGCLL1 RAD51B AGMO BCL11B TXK ANGPT1 TJP2 TPH2 NTM ME3 CSNK2A3 CACNA2D3 PACSIN2 C4orf33 TLE3 CD47 AUTS2 UBE2T FZD1 EFNA5 CBLL2 KANK1 TAB2 SLC14A2 BMPER VPS50 CEMIP2 KCTD12

Column: aging-13-203194-s005.xls-ADULT-BIASED-Gene_Symbol
Caption: and furthermore that both sets differed significantly from those regions not defined as developmentally-altered (**Supplementary Table 3**)
Genes (51): TRIM29 DISP3 DLG2 STRA8 DNAH1 ATP6V0A4 PHAX CCT6B GOLGA6L22 CDH8 ALK PIRT GDF10 HTR1E REST GCDH LNPK SIAH1 LRMDA KRTAP12-1 PTP4A3 NOX4 ERI3 GORASP1 GBX2 OTP SP3 NXPE2 RBM19 SEL1L3 NPIPA7 ANKRD29 PBX3 CDH22 WSCD1 H2AC25 FNDC4 EDDM3A DMRT2 SAP30BP DHX35 PSAT1 HAL TM9SF3 ICE1 PLA2G6 CIMIP2C GLP2R HNRNPD FOXQ1 SSTR2

Column: aging-13-203194-s005.xls-GM12878-Gene_Symbol
Caption: and furthermore that both sets differed significantly from those regions not defined as developmentally-altered (**Supplementary Table 3**)
Genes (20): DOCK8 TLE4 KANK1 CYBRD1 CFAP299 IQGAP1 BBX ADGRL4 PRKN COL9A1 SNTG1 EXOC2 DUSP16 DNAH5 VSIG2 ACTR3 HSPA13 TMEM131L NAV3 ZNF407

Column: aging-13-203194-s006.xls-HDAC_Gene_Set-Gene_Set
Caption: falling into aging-related categories [58], including metabolic disorders, cancers, cardiovascular disease, and musculoskeletal impairment (**Supplementary Table 4**)
Genes (37): HDAC1 SIN3B PER1 HDAC4 ZNHIT1 UCN SIRT3 BAZ2A NACC2 SIRT6 TGFB1 SPHK2 SKI PRKD2 HDAC5 RCOR1 HDAC10 HDAC7 C6orf89 HDAC3 CTBP1 TADA3 AKAP8L MORF4L1 SREBF1 PER2 AKAP8 PINK1 BRMS1 SIRT7 RBM14 PHB1 SIRT2 MIER2 ZBTB7B MTA2 TP53

Column: aging-13-203194-s004.xls-Region-Associated_Genesets-FETALBIASED_Regions_FETALBIASED_Promoter_Accessibility
Caption: in adult (top) or fetal (bottom) tissues. First five autosomes shown (see Supplementary Figure **2**)
Genes (1896): TBCC FIP1L1 RRS1 DUSP1 RPF2 AGR3 ECM2 COPZ1 ARHGAP18 STIM2 SNX13 PLOD2 KLF6 BASP1 GID4 STXBP6 KLHL8 STK38L CLASP1 MXI1 APCDD1 HBP1 FRYL GIN1 MRPL50 CYYR1 DSE SMPD2 ZNF608 POLR3G FEM1B LRRTM2 FXN LTV1 POC1B-GALNT4 SNCAIP MTCH1 BTAF1 USP54 LSG1 TMEM161B GPALPP1 MSI2 LIMS1 TCIM NTAQ1 KCNJ8 NIN SUV39H2 RPS13 FOXN2 PTK2 FLACC1 TOB1 TFAP2B PPP1CB MTMR12 TMEM64 PCM1 PAPPA EXTL3 AKAP7 TAF2 FOSL2 PELI1 YWHAZ KATNAL1 DSCC1 ATP6V1E2 TPD52 CPEB4 ANXA2R ADAT2 TTC23 FGFR1OP2 SFR1 INPP4B THBS1 ENTREP1 RNLS MRPS6 PEX2 NUSAP1 PDP1 NRBF2 RBM25 KANK1 KIF1B NUDT13 RFC3 ATP5PO PPFIBP1 TMEM198 SETBP1 CDK14 COL4A2 FGGY DNAJB12 DARS1 GJA5 CCDC148 ASAP1 H4C2 NFKB1 GRHL2 PGAP1 BABAM2 NUAK1 ZNF483 TERF1 SLC9C1 HECTD2 DDAH1 ABCD2 RPA3 NDUFAF2 EIF2A NKAIN2 FRAS1 TSEN15 XPO1 KAT6B BOD1 ATL1 FAM216A CAPS2 LAMA4 PRDM8 ARL6IP6 BCL6 SLC2A2 CMAS ARHGAP26 PARD3B LRRCC1 BACH2 NAV3 MAB21L3 PRICKLE2 CHD4 ARID5B PKP4 MARS2 RCN1 ZBED11 KLHL5 NEK7 FOXP2 MIER1 CDC42EP3 TACC1 LNX1 ACAD11 RNF24 PRDM6 UFSP2 HEMK2 MAGI1 SAMD4A ABCA9 CDH11 KITLG ZBTB10 ZFAND3 SDAD1 EMC2 TMTC3 POU4F1 DENND5A PLXDC2 LBH LEPROT TRMT9B BOD1L1 POMT2 LAMC2 EIF4G2 ARHGAP42 ACYP2 VLDLR ALCAM ZBTB20 METTL14 ITM2B RHOQ TXNDC8 BMI1 WASF2 COL4A1 NOD1 BMF HEXB EPB41L4A SSH1 PPP4R1 DIPK1A TDRD3 TBL1XR1 POC1B TOP2A GAS1 RAB1A LTBP1 RPS6KA5 ATF7IP SHOC2 FOXP1 ARFIP1 PIK3R1 ARPC5 PLD1 ZBED6 RAD1 QTMAN NUFIP2 SIX4 PSME4 SMIM13 AFAP1 TMTC1 ANAPC13 BRIX1 ESR2 PGRMC2 FGL2 CYP39A1 CCNT2 SH3D19 SULT1C4 EPYC SIX1 SLC14A2 FAM133B FST FAM185A RBKS ZSCAN30 SENP7 BOLA1 CHST2 CENPK KLF12 HERC3 ZFP36L1 MICAL3 RB1 EPB41L2 BOC DCAF6 SLC25A27 CLVS1 DAAM1 CTIF KCNRG GFM2 POSTN GNA12 FNDC3B SH3TC2 ANKMY2 OGFOD2 INTS10 CLEC7A KLLN NREP RBMS3 EPHA4 CHST11 TFEC DNAJC10 CYSLTR2 ZSWIM6 SERTAD2 ARHGAP10 EPS8 NAB1 REPS1 NAALADL2 PLK2 POLR3GL LUZP2 ZCRB1 DTNA GULP1 ADAMTS1 RNF152 SEC11C SCRG1 NCKAP5L C9orf72 MLLT3 HMGA2 TES JRKL TTC23L SKIL HOXA4 PSMC3IP ZFHX4 POLR2M MAP4K3 ZC2HC1C DOP1A CA8 OAZ2 MKX IRS1 EDEM3 DPH5 FAM168A DR1 EID3 UBE2H RAP2B MGST2 FAM13A VCAM1 STXBP3 PLCB4 RPL37 CTBS TGFB3 PFDN4 PTPRM SLC25A44 TP53BP2 CCDC152 PIGC MCM6 ADH4 BBS12 MNS1 H2BC12 FGL1 HPSE2 SKA2 ABCC9 CAPZA2 COL25A1 ZNF510 H2BC14 MED21 SORBS2 PTGFRN MCRS1 ZNHIT6 ERI1 INKA2 OXSM SMUG1 TRDMT1 RBPMS CPO BNIP1 SOX4 LAPTM4B HIBCH PTCH1 CD109 PEG10 PPIL6 ARHGAP20 NDUFV2 IGF1R FLRT3 CETN3 MPC2 TTLL7 PRPF40A CXXC4 TIPARP RNF217 LRIG3 MAGI2 SLC12A6 HTATSF1 GLS SDC2 NAT2 NR2F1 JUN ODF2L ANKRD55 DCPS HNRNPK TRMT11 UTS2B EEPD1 TMEM106C SRSF1 PPARGC1A ZNF189 KCTD9 VCAN CMSS1 COMMD6 RIMOC1 PSD3 ANKRA2 UBE2D2 MTHFD2L SOWAHC CRYBG3 SLX4IP SETD9 PDHX ENPP2 BMP2 CRTAP ATP5MC2 DLAT NUDT4 ATP5PF NAPG HYCC2 ITGA2 C11orf52 VCL CACNB2 HABP4 SP3 ABCA10 METTL4 BBOX1 USP3 STARD4 ASB4 SAMD5 NCOA2 LRATD2 SLC10A5 C14orf93 ARHGAP6 NLGN1 BICC1 NR6A1 PHACTR2 KLF7 RHEBL1 CRIPT TSPAN5 RERE ARHGEF38 CLK1 MGP CALD1 SERINC5 CAMK1G ERMN RMI1 DEPDC1 TRMT5 H4C16 OXCT1 UNC80 H1-3 CYP2R1 HEATR1 HMGCR FHOD3 SNX30 SCN2A LRCH1 SIK3 TMEM144 ZFYVE26 DIS3 CDKN1B SLC35F1 FBN1 BET1 PYURF RASL11B CENPL ITGB6 GNS CERS6 GUCY1A1 NAMPT SSR3 FYN COPS5 SENP1 OVCA2 SSX2IP GRIA2 FAM53B UBE2N YES1 PABIR1 VPS4B USP28 GRIA1 RPP30 GTF2E2 ATAD2 UBA3 SMG7 TSFM MARCKS KCNJ5 BEND3 NIPSNAP3A ELMO1 SESN1 STAT1 ITGB3BP HOMEZ SEMA4F POU3F2 FAM184A ATL2 THNSL1 LLPH ECH1 BAG4 SCAF8 KERA HOXB8 ABI3BP C8orf48 DCAF7 MRTFA MSANTD4 AGTPBP1 CSRNP3 RSRC1 MAML3 TOPORS ADD3 QKI PHF19 MRPS27 ENDOD1 APH1B SPC25 MIDEAS CCDC6 ITPR1 TBC1D19 MRPS31 SLC9B2 EDN1 FAM227B PIBF1 SAP30 GTF2F2 DMTF1 CCDC175 HAS2 FZD8 POPDC2 ARHGDIB CDK1 AP2S1 CASP6 SNX14 CCDC112 SLC39A10 MYOM1 HSPB2 SMCO3 FKBP14 KMT2E CAPSL CDADC1 CWC27 KLHL38 MAP4K4 RHBDD3 CEP41 FANCC YTHDC2 MYH15 CCDC7 SCAMP1 SCAF1 ZNF532 CAVIN2 GRK5 ANGPTL2 HNRNPA3 CABCOCO1 TXNL1 MTHFD1 TMEM178A DGLUCY GNAQ WSB1 PEX3 RAB8B SLC35A5 UTP25 TTC21B AFG2A AMOTL2 PAIP1 GORAB LIN7A KCNJ2 AOPEP PRMT5 SNX9 PTPRO TBX18 HPGD SEC24D FJX1 DCN KAT2B WBP11 PSMB5 GSTO2 COL12A1 CRADD TOM1L2 ARHGAP24 C12orf60 HAND2 HINT2 FBXO34 S1PR1 PRKG1 CCDC28A METAP1 TSPYL4 ZNF277 ASCC1 CHD2 ZFHX3 LEKR1 EMP1 TENM4 CRPPA DOCK4 COX7A2 C9orf43 ACVR1 TEX14 IGFBP2 IDO1 TET2 CHD9 CCNE2 C4orf46 PHGDH SOX2 TMSB4X CBX1 ARMC10 NMNAT2 TYW2 APBB2 DHX40 PIP5K1B SF3B5 TAX1BP1 CD164 THOC1 CEP57L1 INHBA CLEC16A MCC HOXA5 ALX1 EDIL3 PRR11 NRDE2 JAG1 SLC25A28 SIK2 LYPLAL1 ISL1 ZC2HC1B PSMD6 CPVL CDNF PALM2AKAP2 STAR SLK NUFIP1 NDUFAF6 PLCB1 NCOA3 PRKCE H4C8 OSR1 PLCL1 CBR4 ADAMTS6 NPNT NUDT17 AUTS2 COL6A3 PRPF39 INTS8 GPBP1L1 C14orf119 PPWD1 FOS FZD4 ELAVL2 FIGN LNPEP PHOX2B INTS6 CCDC50 STARD10 RAI14 KLHL2 KCNN3 VPS45 RAD52 RAP2A TNKS RBM26 CACNA1G SCN3A APIP DCLK2 KIAA1586 IMMT E2F8 EFCAB5 CNOT7 FERMT2 ACIN1 JMJD1C LIG4 ANKRD1 FBXO16 H2AC20 GOSR2 FNIP2 JKAMP PMF1 CEP290 JARID2 USP45 CSGALNACT1 HNMT PNMA8B CPA5 TNRC18 CBX5 PLEKHA8 STAT4 SKP2 ENOX1 UBE2D3 SMPDL3A NRP1 MYLIP DST CTNNBL1 ATXN1 H2AC21 EFNB2 RFX8 TLE1 ITGB1 ZFC3H1 PDE7B RDX DLGAP5 IGFBP3 ETV6 RASSF8 OTUD7B PEX26 PHTF2 CCT2 PDZRN3 LPAR1 APOO NFU1 KBTBD6 MED24 USPL1 FZD3 EIF5A2 HMGN4 ERC1 RUSC2 ADAMTS14 COL5A2 PPIB CDIN1 NFIB SMG8 ANXA4 FBXL5 GFPT1 SLIT3 GPR21 FRZB GUCD1 ATP5IF1 TFAP4 LMOD3 SEMA3D PDLIM5 CCDC80 NARS1 PCDH9 TMEM192 CD47 SESN3 PCGF2 CXADR GNAI1 CACHD1 PIF1 AKAP12 ZC3H11A ETFDH MN1 ING3 MKKS MBLAC2 FAM149A ZNF165 BPGM PDIA4 SQLE ATP2B1 NCAM1 MB21D2 CCN1 UGGT2 CLGN TMEM50A FAM13C OSBPL3 RPL37A DYRK2 PDS5B H3-3A KRR1 ITGA1 FHL2 FREM1 HIVEP1 SACS ANXA5 MECOM CCN2 NDUFB9 PIP4P2 POLR2K CENPF DENND4A HS2ST1 LMO4 MOXD1 SLC4A7 SYCP2L PTPN1 MLIP COX20 SNX24 CHPF EHD3 COMMD2 STAMBPL1 LCLAT1 RDH10 AFAP1L1 TCF7L1 FHIT MED13L GLRA1 B4GALT5 SLC38A1 SPRED1 LDLRAD3 TWF1 ANP32A ETV1 HAT1 NAV1 IL6ST PTCD2 KCNQ5 LMBRD2 SBF2 KCTD12 CD34 ASAH1 BEND6 RANBP3L ACOT11 NDUFB3 FASTKD2 SPRY4 HEY1 TPT1 SYT1 CDCA2 C11orf58 ERAP2 MANBAL CNIH1 BTG3 TLR10 FAM149B1 SH3BGRL2 AHI1 BMPER SREK1 TMEM212 IFT81 LEPROTL1 TBR1 GFM1 TMEM74 ZNF622 SP4 RBM12B ATP2B4 GLRX CDK6 SLC5A3 IFIT2 CDH6 SMIM43 HERPUD2 SEC61B SLC1A3 RBM20 ABT1 HEY2 MBNL2 SACM1L HNRNPA1 PCBP1 FN1 SRBD1 UCHL3 STC2 RHOBTB1 PAWR BCL2L2-PABPN1 WBP4 CAND1 TMEM14B SCD5 HMGB1 RSPH3 CYCS EBF2 ZNF462 OPA1 SREK1IP1 CD200 WNK1 KBTBD4 MYO1B SRP19 LRP12 UCHL1 CTTNBP2 BACH1 CCDC82 KCNE4 GOLPH3 ALG14 KDSR MSRB3 GSTZ1 C10orf67 FEM1C MAN2A1 HOXB5 THUMPD1 F3 TBC1D23 FHIP2A GNG5 OSBPL8 LIPA PROX1 REEP3 OXR1 CCDC32 RPUSD2 ZNF703 DMAC2L TRIQK PHLDA1 TCEANC ARHGAP21 SCARB2 GATA6 FAM229B SLC2A8 CSNK1A1 H3C1 SPEF1 FMNL2 SPG21 EPSTI1 ORC5 MRPL33 RCBTB2 KPNB1 AKIP1 NUCKS1 GDPD1 RAB23 VIM PTN PDLIM3 IGFBP5 FIBIN SIL1 C1D ETFA ESCO1 ENC1 SNAPC1 DERL1 SMC3 FER AHR NEUROG2 PROSER1 TGFB2 ZNF300 KLHL31 MYCBP2 CDC50A PPA2 IRF2BP2 CD36 AKTIP GASK1B CCDC146 TOX ULK4 CTSO RMDN3 DCTN4 DLX5 MTPAP SRP9 DTWD1 DACH1 TRIM44 TRIM13 ANTXR2 WDR31 TMEM259 NT5C3A SPAG17 DUSP6 MAP1B ZDHHC21 EXO1 XRCC4 LSMEM1 ZIC5 SOBP LDHB USP47 AUNIP AP1AR PEAK1 NUTM1 STC1 GCFC2 HOXA1 PJA2 BDH2 ITPRIP COL1A2 HECTD1 ALDH1A1 CNOT6L NDC80 RGMB FGF12 CITED2 CNRIP1 SYNPO2 DESI2 IFIT5 ALG2 PMF1-BGLAP PCBD1 GMCL1 CREBRF HES1 TBX3 HSPA2 GTF3C3 FAT4 TRA2B TBC1D22B MTMR2 NUP160 ISCU ITGB1BP1 ATP6V0E1 LMCD1 EXT1 HSPA14 DLC1 H2BC21 FZD1 HGF TRIM32 SIM1 MTRFR RNASEH2B CPEB2 C4orf36 FBXL13 NGLY1 TNFRSF11B HSD17B11 GLCCI1 AKAP6 MYL12A DTWD2 FGFR2 GARNL3 FDX1 CAV2 CRIM1 NCOA7 DTD2 CAAP1 UTP15 LIPJ SGMS1 LIX1 ENAH MAP2K6 DMAC1 TNPO1 IPO9 DDX47 OBI1 BRWD1 CLDN1 HSPA8 NELFCD NRIP1 STK39 H2AC12 GLIS3 RASGRP3 GUCY1A2 RRAGA ZNF704 TMEM131L EBF1 SLC1A4 CCDC158 H1-1 LHFPL6 DDX20 FGFR1 WEE1 SCN8A MPDZ ATP1B1 TMEM184C ACYP1 SLC2A1 DNAI4 BMPR1B RAPGEF2 GEM TANC1 PIGF KLHL42 HECW2 HCRTR2 RBM22 BCAT1 ELF1 EPGN FMO4 KPNA3 WNT5A ITGB8 PTPN13 MACC1 RCAN1 LIMA1 SLC4A4 RNF2 PARVA TIGD4 FSTL1 ZFAT SSH2 DUSP4 MAML2 COMMD3-BMI1 SPATS2L SLC40A1 CREM CCT5 IFT43 USP38 PAG1 SENP6 CEP44 RIN2 VAPA TMEM167A MTHFD1L STK11IP FGF18 PJVK PHF6 H2AC14 SF3B4 AMZ2 PITPNC1 CPB1 IGSF3 COG6 ENPEP ATP6V1A NTS CCNH SLC16A12 STRAP CEP63 TYW5 PPP1R9A LURAP1L GALNT4 TCF12 BAMBI TRAF3IP2 MEIS1 ZFR SMARCA2 PICALM RAD51C AFM LETM2 CALCOCO1 GJA1 MDFIC CAV1 LPXN IQCH CCDC59 ARGLU1 TBX5 CORO1C SLC25A30 DDIT4 ADRA1A SHROOM3 RMI2 TARS1 ZNF280D KLRC4-KLRK1 STT3B TNIK SLC38A6 PGAP4 SEPSECS JAKMIP2 TEAD1 TAF11 RAD51B MANSC1 VPS54 HMBOX1 NGRN GLRB POLR1F NFKBIZ SERINC4 RNASEL LAPTM4A ARSG LRIG1 SPTBN1 MGST1 EEA1 ASNSD1 NAA35 TNC VPS29 MRPS30 HEATR5A DIP2B ENO1 HILPDA LHX2 GPX8 ACTN2 LEPR SETD7 MRPL13 TRAPPC3L N4BP2L2 USP16 VGLL4 ACTB RAD9B PLXNA2 E2F7 CXorf58 SH3PXD2A ATP13A3 GAB1 TMEM44 ROR1 FILIP1 MAP4K5 ITPRID2 SPAG1 APAF1 DNAJC18 EDNRA NABP1 HOXA2 SPRYD7 ABHD13 ISOC1 CALHM5 ZHX1 SNX2 MATN2 VTA1 DUSP16 ARHGEF37 ASAH2B CLIC4 NFE2L1 C14orf39 EWSR1 IFI44 SPRING1 IRF2 ACCS MTDH KIAA0408 KPNA5 H2AC18 TRIM2 SEMA6A TMBIM4 H4C3 APP CREB3L2 CDK5RAP3 DDHD2 TXLNB MRPS35 DYRK3 SNRPD1 PGM1 DLX6 GPHRB SRD5A3 LRRC46 ZNF737 TAGLN3 NHSL1 MND1 TRIB2 RSPO2 ANGPT1 TSLIG3B NEURL1B IFI44L PELO CDC7 TATDN1 PTPN12 SP1 EFS ORC2 SASH1 KLF14 NEDD4L PDSS2 PRICKLE1 MNAT1 H4C5 MTMR7 SEPTIN11 MRC2 CAPN14 SYT4 ADAMTS19 H3C8 NID2 ANKRD37 H4C1 LDB2 TRAK2 SOX5 NAP1L1 EFCAB11 MIOS DNAJC1 NHLRC3 AHDC1 B3GALT2 MAF IMPA1 MIB1 RWDD3 MTBP CLOCK MCM3 BCL2L2 RHOU ADIPOR2 E2F3 IKBIP LSM1 SLC1A2 VEPH1 ADAMTS5 SNX18 LGR4 RIPK2 PPP1R3C PRELID2 KCNMB4 FCHSD2 FOXN3 DNAJC15 ZNF521 HOXB4 BCL2 BBIP1 BMP2K DBF4B PPIP5K2 FBXL22 RSAD1 CCDC91 FGF1 SLC12A2 TMTC2 RASAL2 C3orf70 GSTCD PRKRA VCPIP1 VEGFC POPDC3 PDCD4 TMEM65 SMIM20 SNX4 TAF7 ZBTB26 ANKRD34A EXTL1 NET1 COLGALT2 TASOR2 PIK3R4 ACSS3 TCF7L2 CDKAL1 GGCT TTC7A INTS9 DUSP19 SMC5 PHLPP1 IRX5 CLASP2 H1-4 CNN3 KLRC4 CPOX CLDND1 RGL1 CPED1 RASA1 ZNF397 TMEM69 ALDOB TMEM160 RAB2A RALGPS2 GAP43 PPP1R3B SLC4A10 HNRNPU FBXW7 PDGFRL MDK ZNRF2 HOXA3 SSBP2 GMFB GNG2 MEOX2 C1orf105 PPID SLC9B1 IDNK TARBP2 MTSS1 RPS27L NRP2 NT5DC1 MAGEF1 POLE3 CDK15 TNFSF4 L2HGDH CUL2 METAP2 BZW2 RC3H2 DISP1 CARD6 NPAS3 GPC5 ZMYND8 EIF2B2 SPDL1 DPT RAB31 TSC22D1 TIMP3 TMEM41B ROCK1 TENT5A PFKM MYCBPAP ATPSCKMT ATF7 APC TSN GMPS PPP2R1B PLAAT1 MED30 ZBTB1 ALDH7A1 TANK VWA8 ANXA13 FOXG1 CTDSP2 ENOSF1 ACP6 FRY TENT5C TYMS LUM ABCA1 CEP97 BTBD8 ZNF697 SEPTIN10 SORBS1 HOXB2 NFIA CASP12 MCU RELL1 GHR CCDC150 GAPT GNG12 IVNS1ABP SLC7A11 HMCN1 TUBA1C OTUD6B ALPK2 SPARCL1 HMG20A ZBTB25 TFDP2 ANXA1 LRRC28 KBTBD7 AIG1 ATR SKIDA1 ATG3 PDGFRA LRRC17 PSMB3 MRPS28 ZBTB2 PLCXD2 OIP5 IRF6 RAB18 ARHGAP5 POLR3A PAIP2 TLR3 ZFP64 EMILIN2 LRP6 ADAMTS15 ABHD10 TMEM217 DERA CSRP3 H2AC7 ABCA5 METTL2B PHACTR1 CXCR4 MDH1B L3HYPDH TBC1D4 TAB2 JAK1 LPAR3 SYPL1 EPHB3 PLEKHF2 TTN RPF1 MRPL35 PPM1L RARA LRRC1 PTEN APOBEC4 CASP10 YAE1 MEIS2 SUPT3H SLC38A2 MAB21L2 GPRIN3 RNF13 ME3 ARSB PDE3A TSLIG3A CREBL2 MEX3B WLS MEP1A PGM2 ARRDC3 LTN1 SMNDC1 PANK1 CORIN GLIPR1L2 ADAMTS12 SPATA24 AJUBA FBXW11 NSUN6 OXNAD1 DHRS3 ZEB2 PLSCR5 SCG2 DCTN6 LAMC1 SCAF11 PLN ARMC2 C8orf44-SGK3 FBXO8 CAMK4 FAM76B KPNA2 SCHIP1 MACF1 ANAPC16 TMED10 HAUS4 ANKS1A RPS3A TMEM79 TMEM100 TIGD2 KDM3A CALHM6 PCYOX1L KIF13A GABPA DENND2B TSC22D2 CCDC141 LYSMD3 PPP1R3E PRSS12 TRIP4 SGCE DPH6 ECD CCNL1 SLC20A2 TOMM7 DDX60 GALNT5 FGFBP3 BCO2 NR3C2 SMIM19 NTPCR AP3B1 SOCS2 ZFP91 ZNF24 GSR TBC1D31 EIF3M CISD2 H3C4 HIVEP2 NUP54 UBAP1 SH3PXD2B NAA50 MSMO1 GOLM2 TFB1M MAST4 AAGAB TTC27 TUBA1A EFCAB13 COL3A1 MANBA TUBE1 BRCA2 FRMD3 DNAJC21 TOMM20 UBE2V1 SCG3 TARBP1 ZNF706 KCNJ16 FGD4 TBC1D9 CPSF3 STK17B RSPH4A ETS1 MCM5 YEATS4 FAM114A1 SNRPD3 PI4K2B NXPE3 RPL5 MYSM1 ZNF143 PIM1 ZNF572 DNM1L RAVER2 ATPAF2 PRDX3 PIAS3 PTDSS1 MTRF1 CELF2 ANTXR1 NOP10 EBPL HIF1A TNFAIP8 FRS2 METTL25 PIN4 RNFT2 UBE2E2 RHEB SP8 DIRAS3 COLEC12 STX6 RPL24 TIGD3 ABCA8 NSA2 CCDC88A FRMD4A LSAMP IMMP2L SMAD5 RPL7 TGFBR2 TMEM60 H2BC5 PTPRG SPRY2 DAB2 TSPAN13 UBE3D H3C6 SCFD2 TDO2 ADAMTS9 RPS24 FBXW2 ZNF431 DPM2 GDAP1 DNAJC6 WDR7 ANXA7 FNDC3A RCN2 MRPL10 ERCC8 ERMAP GPR19 COL28A1 ERLIN2 CEP57 FBXO43 PSMD5 AKIRIN2 FBXL7 VPS37A APOL2 INTS12 C1orf162 ZSCAN9 STARD13 ASF1A MB IL6 MAP2 APOLD1 FAM91A1 STARD3NL ZNF79 CNOT2 VEGFA ZNF516 MYL12B ZHX2 SPRY1 RGS4 ST3GAL1 CLTC PABPN1 RTKN2 KNOP1 C4orf33 SEPTIN7 TPM1 MED4 NUDT15 PIGY REV3L CACNA2D1 TCP11L2 HINT3 PLEKHG1 PPP3CA PLIN2 SCLT1 SLC18B1 IRF2BPL IFIT1 TTF2 STX16 PLEKHM3 CIMIP6 PLEKHG3 SUCLA2 NUDT6 ANXA2 DPYSL3 ID2 SMAD6 TSHZ2 PTX3 HDAC9 RYBP KIF26B TRIM27 TDP1 POP1 EIF2D RFESD FOXO3

Column: aging-13-203194-s004.xls-Region-Associated_Genesets-ADULTBIASED_Regions_ADULTBIASED_Promoter_Accessibility
Caption: in adult (top) or fetal (bottom) tissues. First five autosomes shown (see Supplementary Figure **2**)
Genes (981): SCRIB LSP1 MYH11 CACNA1E NPAP1 TMEM203 TGM6 ZBTB49 UMOD LILRA1 RDH8 GLTPD2 RYR1 TUBGCP6 NLRP13 GCGR DHRS7C CLEC17A CYP2A13 SERPINA9 APOBEC3H MMP17 MUC2 FADS6 SLC6A18 SERPINA3 DOC2A SDHAF1 ENTR1 PPP1R27 TPRX1 SHISA6 DOCK3 CPEB1 SNX8 CRYBB2 TMEM147 DPH7 CRX IGFALS WDR45 TAF4 MRPS34 SPMIP9 CEACAM5 WSCD1 VWA5B2 VSTM1 TMEM221 PARVG PLA2G2E MYADML2 HBZ DOK7 OSBPL2 SCRT1 DPP7 MUC12 MSLN ATOH8 PAEP NLRP8 DLX4 GAL3ST1 SYT12 TPTE2 MAP2K3 SPPL2C SS18L1 SLC66A2 TNNT1 SPATC1 CEACAM16 SSTR5 FBXO39 RABL2B JMJD8 IFNL2 BIRC7 NPBWR2 ASS1 TSNARE1 CST11 KLK9 ABCA2 PLA2G2F CLCN7 OR10H5 CCT8L2 VSTM2B GAB4 TRIML2 UNKL HAGH B4GALNT2 EXOC3 GNPTG PGAM5 LAIR2 CYP4F2 HOMER3 AMH ARHGAP4 OR6F1 CYP4F3 BPIFB4 GPIHBP1 UNCX TGM5 GTSF1L KRT71 ATP2B2 TCL1A MIOX EPS8L2 SAPCD1 OR10H1 OR10W1 PROZ SIN3B ASPHD1 DPRX NHERF1 TRPM1 ST18 XCR1 SLC44A4 CIMAP1B KCNG4 KCNQ2 ZNF556 MPPED1 GLB1L2 KRT74 OR2AT4 CREB3L3 IGLL5 ATP6V0C NFIC PDE4A LCNL1 PARVB EPPK1 KRTAP5-6 L1CAM RCE1 THBD SLC39A4 KRTAP10-5 CPAMD8 CABLES2 RASGRP4 UCKL1 STX1A PLIN5 RETN SIRT6 SERPIND1 ABHD1 PADI4 B3GNT3 GOLGA3 FGFRL1 GNG7 ADAMTS2 ZMYND19 CST4 ZFP92 SLC25A1 PPP1R16B OTOP1 CPLX1 S100P ATP2A3 TSR3 PUS1 HSPB9 TMIGD2 AJAP1 VMO1 RNF151 MUC16 SUMO3 KCNN1 GAL3ST2 KCTD11 IRX1 OR1I1 SLC13A5 KRT77 ZNF750 GDF15 CES1 COL6A2 OR2G2 ZC3H12A CARD14 IL17REL ITSN2 TUBB3 FGF3 LYAR AIF1 CYP2A6 IFNL1 CNPY1 ORAI2 MLN SLC32A1 GRM4 EFCC1 JPH3 PDGFB C19orf38 UGT1A3 MIB2 CYP11B2 BTNL9 ATP10A MAN2B2 SPACA7 QSOX2 IL4R SEPTIN3 IL22RA1 TEX19 TAF1L SEC14L3 C14orf132 FBXO27 CIB3 DRD4 SIGLEC14 CRNN TERT CST1 PLXNB3 NLRP9 FBXW12 OR6B2 TYMP KCNA7 VWA7 TMEM95 KRT76 MYL5 SLCO4A1 LRPAP1 IGSF21 GPR132 RELB PADI2 CD300A JAKMIP3 SLC12A5 NOS1 WBP2NL KRT82 ATP1B2 OR7C2 PEX10 SHD PRAP1 ABCD1 SLC52A2 MBD3L1 CATSPERQ PLAAT3 HSF1 MAST3 MUC3A TENT4A IDUA IL21R ARFGAP1 TPRN UAP1L1 ITGAM GPR35 MYL10 DPP3 PVALB PGAP6 JAG2 P2RX2 CDH23 CLIP2 NUDT1 KRT34 NCAN PRRX2 AMN FSD1 EEF1A2 CD19 ETV2 SIRPD TRIP13 APOF KRTAP10-2 LRP3 OPRL1 HDAC11 MLXIPL KRT20 HEMGN PLK5 COL9A3 ERN2 ACAN LPO CCL3 TAS1R3 LRWD1 SCGB1D2 CHID1 CCDC57 PAX7 MFNG GADD45B RTL6 PAX2 CDH15 TONSL GPAA1 PHLDA2 APBA2 CCL25 S100B CSF3R OR11H6 CHST8 KLK13 COMT WDR24 CYP2F1 PEPD ELAVL3 TPPP VPREB1 ITGAX NGEF KLHDC7B GPRC5C ATP8B3 ZNF469 PSG9 MATK KRTAP10-10 WNT7A RGS12 KIFC2 DUS1L ITGAE FTCD HAPLN4 LRRC14B RAB11FIP3 SP110 KCNG2 FOXH1 NAGPA SLC37A1 CAMKK1 NELFB BAIAP3 CECR2 UGT1A5 GABRB3 ARHGDIA KRTAP4-11 SPN GLP2R PRR5 BPIFA1 ABHD17A HK3 ASPG UNC13A ZNF467 SLC26A11 SLC6A3 CEP72 MKNK2 FUOM SLC17A9 CASP14 ANGPT4 DLGAP2 TP53TG5 SLC1A6 RTN4R FCN1 YJEFN3 TNF PDXK NME3 CD6 KRTAP10-9 GPR142 ZNF792 CEACAM3 BPIFA2 BRD1 TEKTL1 OR10H2 CEMP1 HSD3B7 TMEM215 FBXL16 SPO11 TUBA3C TELO2 CST7 OBP2A RAB3B TAFA5 CHST4 LY6E TTC38 PRDM12 KRTAP10-1 KRT3 TMEM204 MARCO TCP10L PLIN4 ACSF3 ZDHHC8 PNMA5 PEAK3 ITGAD ANKRD24 BRF1 LCN6 GPS1 ZCCHC14 MUC5AC TSPAN4 HGFAC CEP170B TEX29 ATCAY TMEM175 NUP210 LIME1 C20orf202 CHP2 ZGPAT SAXO5 CHD5 UBE2G2 PTX4 PDCD1 ABHD16B CCDC154 LMF2 FCER2 KCNC4 ZFTRAF1 KLC3 RAC2 OR4N4 CCR6 OR7A17 KRT33B IFFO2 CABP5 SNAI3 HMX3 C11orf86 SLC5A5 MUC17 POLD4 RHOD SIGLEC8 OR2M3 SNED1 KRT1 WNT3A AP1B1 SLC38A8 ZNF574 LAT VARS1 ASGR2 PPIL2 CDHR2 RHPN2 XAF1 SHH GPR179 GRIK4 ZNF707 LDHC JSRP1 SIGLEC9 LCN10 PKDREJ DEFA4 RHBDL1 PCP2 GSG1L LRRN2 CD81 VENTX HTR3D KANK2 CALY TRIM56 PADI3 PRAME UBAC1 TXNRD2 HOMER2 PLD4 TSSK2 ARRDC1 KRT10 NAALADL1 GPR139 OR2M7 KRT33A RAC3 KCNT1 SLC22A11 ARFRP1 CA5A TM4SF19 ARRDC5 ZNF600 CST2 ARMC5 COX6A2 CFB SNCB EDF1 POLR2L SLC52A1 LPCAT1 SCNN1B AGPAT3 PLCH2 EME2 RIMBP2 PCK1 ZNF114 PRSS33 SHANK2 LY6G5B PPP1R26 MROH2A TMEM132D TDRD12 HCAR2 PITPNM3 GHRL OTOG TCL1B DECR2 CDRT15L2 MMD2 OR1N1 KRT2 NPBWR1 TRIML1 RENBP CGB7 TARM1 C1QB OR7C1 CRTAC1 DNAJC5 C19orf18 B3GAT1 WDR45B COMMD5 SLC9A3 COL5A3 SHISA9 RABL6 CEACAM7 GRIK5 RFNG RNF213 CCNDBP1 INF2 ASIP PPL CSTL1 MAP3K10 GP6 KLK6 CERCAM TMEM184A HTR3E FAM193A NRXN2 ALKBH4 DPEP1 SNAPC4 MRPL20 BOK CSNK2A2 IGFN1 TUBB4A NWD1 TACR2 CLDN15 ZDHHC12 PADI1 PPP1R16A BRD9 FA2H EPO DNLZ ZFP36 AXIN1 BPIFB1 NRBP2 PCBP3 PTPRN2 TNIP2 ZBTB32 CLEC4G WIZ BTNL3 POU4F3 ANKRD9 STXBP2 PARP10 ZNF541 CST5 KRTAP5-1 FCN2 L3MBTL1 MRPL28 DLGAP4 KRT6A ADCK5 SACK1F POFUT2 ABCC8 SYCE3 PRSS22 TGFBR3L LRFN1 RSPO4 KCTD17 LCAT WDR88 BCL6B CYP2A7 C1QTNF8 CYP4F12 CIMIP4 CD70 MAP1S NOTUM TMEM132E MEF2B BPIFB6 CACNA1A EBI3 GNAZ TMPRSS2 HCAR3 MUC6 MAFK POU5F1 PMPCA PSMA7 MRPL12 WFDC1 NMRK2 PCMTD2 CFAP92 IL2RB PLA2G2C ARHGAP22 FGF4 SH2B2 WFIKKN1 ZXDC CPT1B IL17C NDOR1 SOHLH1 CACNA1B LAIR1 RASAL1 SLC6A11 ELFN1 CST9L NOXA1 LAT2 PNPLA5 BHLHA15 KRT6C KRT5 GAS6 SIGLEC12 LST1 GPR68 SEC14L5 BOD1L2 ABCC1 CNTN2 EVC2 CHDH KRT78 PHACTR3 CBFA2T3 KRT79 BPIFA3 SLC25A10 TMEM132B SAA2 TMPRSS6 HPN RASAL3 EPB41L1 KLK8 MRI1 GRM6 CYFIP1 BTNL8 CDH1 CD209 SPTBN2 OR2T1 PANX2 FBLN2 CSNK1D LTA GPT P2RY11 PLD6 FGF19 CDT1 PSAPL1 CLIC3 ACER1 ADA2 PPP2R2D ANO7 TPO PRND SGSH CCDC87 IGLON5 GDF1 KRT73 METRN ACHE SLC2A4RG MYO5B KIR2DL3 DRD1 NKX2-2 CLIP4 CSF2RB RHOT2 KAT2A OR7D4 DEFA5 ZBTB46 SEPTIN1 DGKQ ZFR2 CORO2A DNAH17 NPC1L1 IFNL3 ZFP41 NUDT16L1 SEMA6B PHLDB3 ZFYVE28 TBL3 RGS14 ACR KIRREL2 MLKL LRG1 CERS1 EXD3 DTX1 AHRR ADAMTS16 HS3ST6 PAXX RBFOX1 IFITM1 NPS CEP290 SLC26A1 TMEM255B CNIH2 C1orf167 SEMA4D CPXM2 PHYHD1 ZNF536 UMODL1 LY6H LINGO3 NRROS ARHGAP23 FAM53A AIPL1 PPP2R2C TRAPPC10 MEIOB NUDT14 SLC19A1 NAA10 RNF212 TBX1 GABBR2 METRNL ATAD3C LGALS16 SPON2 FCHO1 TMEM214 PTGES PLEC GJB5 PIM3 ANO1 MYO1F ALOX15B SLC13A2 NR2C2AP PSG6 CST9 FBXL6 MAS1 PIEZO1 OR13G1 ZNF280A TOP6BL GSC2 MTA1 TMEM121 MVP FIMP1 CDA CYP4F22 DEF8 NAT16 FAM209B MLXIP INTS1 POU2F2 IQCF6 NACC2 KLHDC4 RAB11FIP4 TGFB1 ZG16B TRAF3 BHLHE23 MYEOV SLC22A12 ASB18 CIMIP2A NLRP1 SEC14L6 IP6K3 GAK MOV10L1 TPM4 SLC22A10 SFRP5 SAPCD2 DPEP3 KRT84 RASGEF1C CIAO3 ENO3 MUC5B OR4M2 PSG1 SIRT7 DPYSL4 CCL16 GP9 TMPRSS9 ENGASE ULK1 SP140L RPS6KA4 GRIK3 LRFN4 CTTN GML TBC1D13 TMEM240 CYTL1 GABRG3 AMDHD2 SLC22A6 CARD10 IL12RB1 SCGB3A1 KLK7 MX2 YBX2 UGT1A6 LY6K FOXL1 ENO2 ACTL9 C3orf22 OR2M4 KLHDC7A EN2 RGS19 ZNF716 SLC25A41 SIGLEC5 TMEM270 FUT7 EHMT1 TBC1D24 CLDN5 PRIMA1 CEACAM1 OR10H3 NCF4 CAMSAP3 TPSD1 ATP5ME SIRPB1 LTB GPR78 SPINT3 NCR3 PGPEP1 MINAR1 SERPINA12 BTBD6 SLC7A10 PI3 AP3B2 TRIM14 TOLLIP IL17RB HSBP1L1 PSG5 DBNDD2 PSG11 TGM7 TALDO1 INSL3 CNFN AGXT GPR26 GUCY2D PLVAP JAKMIP1 NDUFB10 ZFP42 HBM OR1G1 HLA-G EIF3G GMEB2 ITPR3 OR1M1 ATP12A AIFM3 TRAPPC5 TTYH1 KRTAP3-3 MICALL1 OLFM1 BCAP31 KRTAP10-3
